Paper: PMC5000605
Source: Rummagene, which extracts columns of genes from supplementary tables. Genes are given as human symbols even where the study used another organism, and not in the table's order.

Column: ijms-17-01207.nxml--Unnamed_0
Caption: the receptor level in the infected birds when compared to the non-infected control birds (**Table 5**)  Peptides from the JAK-STAT signaling pathway that displayed a statistically significant change in phosphorylationPeptideAKT1AKT3CblIFNAR1IFNGR1IL-10R-AIL-2RBIL4RIL-6RIL7RJak2Jak3PIK3R1PIM1SOS1STAT1STAT3 S728STAT3 Y706STAT4STAT5B Y699STAT5B Y740STAT6TYK2
Genes (15): AKT1, AKT3, IFNAR1, IFNGR1, IL2RB, IL4R, IL6R, IL7R, PIK3R1, PIM1, SOS1, STAT1, STAT4, STAT6, TYK2
